Paper: PMC9629839
Gene lists read by software from the paper's tables and supplementary files (Rummagene). Names were converted to human gene symbols, whatever the organism studied; row order is not kept.

Column: elife-80165-supp1.docx-0-Gene
Caption: DNeasy Blood & Tissue Kits (Qiagen, 69504). CEP83 primers were designed using Primer3 webtool (**Supplementary file 1**)  The table shows the primers list used in the qPCR
Genes (11): PODXL, GATA3, HOXB7, CEP83, OSR1, EYA1, HOXD11, GAPDH, NANOG, CUBN, SOX2
